Paper: PMC13748619 (part 1 of 4)
Source: Rummagene, which extracts columns of genes from supplementary tables. Genes are given as human symbols even where the study used another organism, and not in the table's order.

Column: 41467_2026_78418_MOESM3_ESM.xlsx-AD-1_IgG_Protein-Gene_Symbol
Genes (750): ABAT, ABHD10, ABHD14B, ACAA2, ACACA, ACAT1, ACO2, ACOT13, ACOT7, ACOT9, ACP1, ACTB, ACTBL2, ACTC1, ACTG1, ACTG2, ACTR1A, ACTR1B, ACYP2, ADAM23, ADAP1, ADD1, ADD2, ADD3, ADH5, ADRM1, AGAP2, AHCY, AHCYL1, AHSA1, AK1, AKR1B1, ALB, ALDH1A1, ALDH2, ALDH5A1, ALDH6A1, ALDH9A1, ALDOA, ALDOC, ALOX12B, ANK2, ANLN, ANXA2, AP1B1, AP1M1, AP2A1, AP2A2, AP2B1, AP2M1, AP2S1, APCS, APOD, APP, AQP4, ARF3, ARF4, ARF6, ARG1, ARHGAP32, ARHGAP39, ARHGDIA, ARHGDIB, ARL6IP5, ARL8B, ARPC1A, ARPC2, ARPC4, ARRB1, ASAH1, ASRGL1, ATIC, ATL1, ATP1A1, ATP1A2, ATP1A3, ATP1B1, ATP1B2, ATP2A2, ATP2B1, ATP2B2, ATP2B4, ATP5F1A, ATP5F1B, ATP5F1C, ATP5ME, ATP5MF, ATP5MG, ATP5MK, ATP5PB, ATP5PO, ATP6AP1, ATP6V0A1, ATP6V0D1, ATP6V1A, ATP6V1B2, ATP6V1C1, ATP6V1G2, AZGP1, B2M, BBS7, BCAN, BCAP31, BDH2, BLMH, BLVRA, BPIFA2, BTF3, C1QB, C3, C4A, CA1, CA2, CACYBP, CADM2, CADM3, CADM4, CALML5, CAMK2A, CAMK2B, CAMK2G, CAP1, CAP2, CAPN1, CAPZA1, CAPZA2, CAPZB, CASP14, CAT, CBR1, CCDC180, CD47, CD9, CDC42, CDS2, CDSN, CFL1, CFL2, CHDH, CHORDC1, CISD1, CKB, CKMT1A, CLTC, CMAS, CMPK1, CNDP2, CNP, CNRIP1, CNTN1, CNTNAP1, CORO1A, COTL1, COX4I1, COX5B, COX6A1, COX6C, COX7A2, COX7B, COXFA4, CP, CPA4, CPNE7, CPQ, CPSF7, CRAT, CRMP1, CRTAC1, CRYAB, CRYL1, CRYM, CRYZ, CS, CSNK1E, CSRP1, CST3, CSTA, CSTB, CTSB, CTSD, CUL3, CYB5R1, CYB5R3, CYC1, CYCS, DARS1, DCD, DCLK1, DCTN1, DCXR, DDAH1, DDX5, DECR1, DEFA1, DGLUCY, DIRAS1, DIRAS2, DLAT, DLD, DLST, DNAJA3, DNAJB2, DNAJB6, DNAJC11, DNM1, DPP6, DPYSL2, DPYSL3, DPYSL4, DPYSL5, DSC1, DSC3, DSG1, DSP, DST, DSTN, DYNC1H1, DYNC1I1, DYNLRB1, EEF1A1, EEF1A2, EEF1G, EEF2, EIF4A2, ELOC, ENO1, ENO2, EPB41L1, EPB41L2, EPB41L3, EPDR1, EPHX1, ESD, ESYT2, EZR, FABP5, FAHD1, FARSA, FASN, FAU, FBXO2, FGB, FH, FLG, FLG2, FLOT1, FN3K, FSCN1, FTH1, GABRA1, GAPDH, GARS1, GDA, GDAP1, GDI1, GDI2, GFAP, GGCT, GJA1, GLIPR2, GLO1, GLRX, GLS, GLUD1, GLUL, GNAI2, GNAO1, GNAQ, GNAZ, GNB1, GNB2, GNB4, GOT1, GOT2, GPI, GPM6A, GPM6B, GPNMB, GSN, GSR, GSTM3, GTF2IRD2B, H1-0, H1-10, H1-2, H2AC4, H2AX, H2BC11, H2BC12, H3-7, H4C1, HACD3, HADH, HADHA, HADHB, HAGH, HAL, HAPLN1, HAPLN2, HBA1, HBB, HDAC11, HEPACAM, HIGD1A, HINT1, HK1, HLCS, HNRNPA0, HNRNPA1, HNRNPA2B1, HNRNPA3, HNRNPC, HNRNPD, HNRNPH1, HNRNPH3, HNRNPK, HNRNPL, HNRNPU, HP, HPRT1, HRNR, HSD17B10, HSD17B4, HSP90AA1, HSP90AB1, HSPA12A, HSPA1B, HSPA4, HSPA5, HSPA8, HSPB1, HSPH1, HTN1, HYOU1, IDH2, IDH3B, IDH3G, IGLL5, IGSF8, IMMT, IMPA1, INA, INPP1, JUP, KBTBD11, KCNAB2, KCTD12, KCTD16, KPLCE, KPRP, KRAS, KRT1, KRT10, KRT14, KRT16, KRT17, KRT2, KRT5, KRT6A, KRT6B, KRT73, KRT77, KRT78, KRT80, KRT9, LAMTOR3, LDHA, LDHB, LGALS1, LGALS7, LGI1, LGI3, LMNA, LMNB2, LONP1, LORICRIN, LYPLA2, LYZ, MACROH2A1, MACROH2A2, MAG, MAL2, MAOB, MAP1A, MAP1B, MAP1LC3B2, MAP2, MAP2K1, MAPRE2, MAPT, MARCKS, MAT2A, MBP, MCCC1, MDH1, MDH2, MGST1, MGST3, MIF, MLC1, MLF2, MLH1, MOBP, MOG, MPP2, MRAS, MRPL45, MSN, MT-ATP6, MT-CO2, MT-ND2, MTCH1, MTCH2, MUC7, MUCL1, MYADM, MYDGF, MYO5B, NADK2, NCAM1, NCAM2, NCAN, NCCRP1, NCKAP1, NDUFA10, NDUFA11, NDUFA12, NDUFA13, NDUFA3, NDUFA9, NDUFB4, NDUFS1, NDUFS4, NDUFS7, NDUFV1, NECAP1, NEFH, NEFL, NEFM, NFASC, NIPSNAP3A, NIPSNAP3B, NME1, NNT, NOL6, NONO, NPC2, NPTN, NPTX1, NQO1, NRCAM, NRGN, NSF, NUTF2, OBSCN, OGDH, OGDHL, OXCT1, PA2G4, PABPC1, PADI2, PAFAH1B1, PAFAH1B3, PARK7, PC, PCBP1, PCBP2, PCCA, PCCB, PCMT1, PCYT2, PDHA1, PDHB, PDXK, PEBP1, PFKL, PFKM, PFN1, PFN2, PGAM1, PGK1, PHB1, PHB2, PHYHIP, PIGR, PIP, PIP4K2A, PITHD1, PKM, PKP1, PLCB1, PLCD1, PLD3, PLEC, PLEKHB1, PLLP, PLP1, PNP, PNPO, POF1B, PPA1, PPIA, PPIB, PPME1, PPP2R2A, PPP3CB, PRDX1, PRDX2, PRDX3, PRDX5, PRDX6, PREPL, PRKACA, PRKCB, PRKCSH, PRNP, PRSS1, PRSS3, PRXL2A, PSAP, PSAT1, PSD3, PSMA4, PSMA6, PSMA8, PSMB1, PSMB3, PSMB4, PTGES3, PTGR1, PURA, PYGB, PYGM, QDPR, RAB10, RAB11B, RAB11FIP5, RAB12, RAB14, RAB18, RAB1A, RAB1B, RAB21, RAB2A, RAB3A, RAB3C, RAB4A, RAB5A, RAB5B, RAB5C, RAB6A, RAB6B, RAB6D, RAB7A, RAB8B, RAC1, RACK1, RALA, RALB, RALY, RAN, RAP1A, RAP1B, RAP2A, RAP2B, RBM14, RHEB, RHOA, RNF168, RNH1, RPL11, RPL12, RPL13, RPL13A, RPL14, RPL17, RPL18, RPL21, RPL22, RPL23, RPL23A, RPL24, RPL26, RPL27, RPL27A, RPL28, RPL3, RPL31, RPL32, RPL34, RPL35, RPL35A, RPL37A, RPL38, RPL39, RPL4, RPL6, RPL7, RPL7A, RPL8, RPL9, RPN1, RPS11, RPS13, RPS14, RPS15A, RPS16, RPS2, RPS20, RPS24, RPS26, RPS3, RPS4X, RPS6, RPS7, RPS8, RPS9, RTCB, RTN3, S100A14, S100A7, S100A8, S100A9, SACM1L, SAMM50, SARS1, SCAMP5, SCGB1D2, SCRN1, SDHA, SELENBP1, SEPTIN11, SEPTIN2, SEPTIN3, SEPTIN4, SEPTIN5, SEPTIN6, SEPTIN7, SEPTIN8, SEPTIN9, SERPINB12, SERPINB3, SERPINB6, SF3A2, SFPQ, SIRPA, SIRT2, SLC17A7, SLC1A2, SLC1A3, SLC25A11, SLC25A12, SLC25A20, SLC25A22, SLC25A3, SLC25A4, SLC25A5, SLC25A6, SLC2A14, SLC8A2, SMR3B, SNRNP70, SNRPD1, SNRPD2, SNRPD3, SNTA1, SNX3, SOD1, SOD2, SPRR1B, SPRR2E, SPTAN1, SPTBN1, SRSF1, SRSF3, SRSF8, SSBP1, STATH, STX1B, STXBP1, SUCLA2, SUCLG1, SV2A, SV2B, SYN1, SYN2, SYN3, SYNGR3, SYNJ1, SYP, SYT1, SYT7, TADA2B, TALDO1, TCP1, TGM1, TGM3, THY1, TKT, TLR7, TNR, TOLLIP, TPI1, TPM3, TPPP, TPRG1L, TRA2B, TRIM45, TUBA1A, TUBA4A, TUBA8, TUBAL3, TUBB, TUBB2A, TUBB3, TUBB4A, TUBB4B, TUFM, TXN, U2AF2, UBE2N, UBE2V1, UCHL1, UGP2, UQCR10, UQCRC1, UQCRC2, UQCRFS1, URB1, VAPA, VCAN, VDAC1, VDAC2, VDAC3, VIM, VPS26A, VPS26B, VPS29, WDR1, WDR13, WDR37, WDR87, XPNPEP3, XRCC6, YES1, YKT6, YWHAE, YWHAG, YWHAH, YWHAZ

Column: 41467_2026_78418_MOESM3_ESM.xlsx-AD-1_IgG_Peptide-Gene_Symbol
Genes (975): ABAT, ABHD10, ABHD14B, ABLIM1, ACAA2, ACACA, ACACB, ACAT1, ACBD5, ACO2, ACOT13, ACOT7, ACOT9, ACP1, ACSS1, ACTB, ACTBL2, ACTC1, ACTG1, ACTG2, ACTN4, ACTR1A, ACTR1B, ACYP2, ADAM22, ADAM23, ADAP1, ADD1, ADD2, ADD3, ADH5, ADO, ADRM1, AGAP2, AGAP3, AHCY, AHCYL1, AHNAK, AHSA1, AIFM1, AK1, AKR1B1, ALB, ALDH1A1, ALDH2, ALDH4A1, ALDH5A1, ALDH6A1, ALDH7A1, ALDH9A1, ALDOA, ALDOC, ALOX12B, ANK2, ANK3, ANLN, ANXA2, AP1B1, AP1M1, AP2A1, AP2A2, AP2B1, AP2M1, AP2S1, AP3M2, APCS, APMAP, APOA1, APOD, APOH, APP, AQP4, ARF3, ARF4, ARF6, ARG1, ARHGAP32, ARHGAP39, ARHGDIA, ARHGDIB, ARHGEF12, ARL6IP5, ARL8A, ARL8B, ARPC1A, ARPC2, ARPC3, ARPC4, ARRB1, ASAH1, ASRGL1, ATIC, ATL1, ATP1A1, ATP1A2, ATP1A3, ATP1B1, ATP1B2, ATP2A2, ATP2B1, ATP2B2, ATP2B4, ATP5F1A, ATP5F1B, ATP5F1C, ATP5F1E, ATP5IF1, ATP5MC3, ATP5ME, ATP5MF, ATP5MG, ATP5MK, ATP5PB, ATP5PO, ATP6AP1, ATP6V0A1, ATP6V0D1, ATP6V1A, ATP6V1B2, ATP6V1C1, ATP6V1G2, AZGP1, B2M, BBOX1, BBS7, BCAN, BCAP31, BDH2, BLMH, BLVRA, BLVRB, BPIFA2, BSG, BTF3, C1QB, C3, C4A, CA1, CA2, CA4, CACYBP, CADM2, CADM3, CADM4, CADPS, CALML5, CAMK2A, CAMK2B, CAMK2G, CANX, CAP1, CAP2, CAPN1, CAPN2, CAPZA1, CAPZA2, CAPZB, CASP14, CAT, CBR1, CCDC180, CCDC66, CCT6A, CCZ1B, CD47, CD59, CD9, CDC42, CDS2, CDSN, CFL1, CFL2, CHDH, CHORDC1, CISD1, CKB, CKMT1A, CLDN11, CLTC, CLU, CMAS, CMPK1, CNDP2, CNP, CNRIP1, CNTN1, CNTNAP1, CNTNAP2, COL4A1, COL4A3, CORO1A, CORO2B, COTL1, COX4I1, COX5B, COX6A1, COX6C, COX7A1, COX7A2, COX7B, COXFA4, CP, CPA4, CPNE7, CPQ, CPSF7, CRAT, CREG1, CRMP1, CRTAC1, CRYAB, CRYL1, CRYM, CRYZ, CS, CSNK1A1, CSNK1E, CSRP1, CST3, CST6, CSTA, CSTB, CTSB, CTSD, CUL3, CYB5R1, CYB5R3, CYC1, CYCS, CYFIP2, DARS1, DCD, DCLK1, DCTN1, DCTN4, DCTN5, DCXR, DDAH1, DDOST, DDX1, DDX3X, DDX5, DDX6, DECR1, DEFA1, DGLUCY, DIRAS1, DIRAS2, DLAT, DLD, DLG4, DLST, DNAJA2, DNAJA3, DNAJB2, DNAJB6, DNAJC11, DNAJC6, DNM1, DPP6, DPYSL2, DPYSL3, DPYSL4, DPYSL5, DSC1, DSC3, DSG1, DSP, DST, DSTN, DTD1, DYNC1H1, DYNC1I1, DYNC1I2, DYNLRB1, DYNLT3, ECM1, EEF1A1, EEF1A2, EEF1G, EEF2, EIF2AK2, EIF2S1, EIF2S3, EIF4A2, ELAVL4, ELOC, ENDOD1, ENO1, ENO2, EPB41L1, EPB41L2, EPB41L3, EPDR1, EPHX1, ERLIN2, ESD, ESYT2, ETFA, EZR, FABP3, FABP5, FAH, FAHD1, FARP1, FARSA, FASN, FAU, FBLL1, FBXO2, FGB, FGG, FH, FHL1, FIBCD1, FLG, FLG2, FLOT1, FLT1, FN3K, FN3KRP, FSCN1, FTH1, GABARAP, GABRA1, GALNT18, GANAB, GAPDH, GARS1, GDA, GDAP1, GDI1, GDI2, GFAP, GGCT, GJA1, GLIPR2, GLO1, GLRX, GLS, GLUD1, GLUL, GNA13, GNAI1, GNAI2, GNAO1, GNAQ, GNAZ, GNB1, GNB2, GNB4, GOT1, GOT2, GPI, GPM6A, GPM6B, GPNMB, GPR37L1, GPX4, GRHPR, GSN, GSR, GSTM3, GSTP1, GTF2IRD2B, H1-0, H1-10, H1-2, H2AC4, H2AX, H2AZ1, H2BC11, H2BC12, H3-3A, H3-7, H4C1, HACD3, HADH, HADHA, HADHB, HAGH, HAL, HAPLN1, HAPLN2, HBA1, HBB, HDAC11, HEPACAM, HEXB, HIGD1A, HINT1, HK1, HLA-DRB1, HLCS, HNRNPA0, HNRNPA1, HNRNPA2B1, HNRNPA3, HNRNPC, HNRNPD, HNRNPH1, HNRNPH3, HNRNPK, HNRNPL, HNRNPU, HNRNPUL2, HP, HPRT1, HRNR, HSD17B10, HSD17B4, HSP90AA1, HSP90AB1, HSPA12A, HSPA1B, HSPA2, HSPA4, HSPA5, HSPA8, HSPA9, HSPB1, HSPD1, HSPH1, HTN1, HYOU1, IARS2, IDH2, IDH3A, IDH3B, IDH3G, IGLL5, IGSF8, IMMT, IMPA1, INA, INPP1, IQSEC2, JUP, KBTBD11, KCNAB2, KCTD12, KCTD16, KIAA1671, KPLCE, KPRP, KRAS, KRT1, KRT10, KRT14, KRT16, KRT17, KRT2, KRT23, KRT5, KRT6A, KRT6B, KRT73, KRT77, KRT78, KRT80, KRT9, LAMP1, LAMTOR3, LAMTOR4, LASP1, LCN1, LDHA, LDHB, LGALS1, LGALS7, LGALSL, LGI1, LGI3, LMNA, LMNB2, LONP1, LORICRIN, LYPLA2, LYPLAL1, LYZ, MACROH2A1, MACROH2A2, MAG, MAL2, MAOA, MAOB, MAP1A, MAP1B, MAP1LC3B2, MAP2, MAP2K1, MAP4, MAPRE2, MAPT, MARCKS, MAT2A, MBP, MCCC1, MDH1, MDH2, MDK, ME1, MGST1, MGST3, MIF, MLC1, MLF2, MLH1, MOBP, MOG, MPP2, MRAS, MRPL45, MSN, MT-ATP6, MT-CO2, MT-ND2, MT1G, MT3, MTAP, MTCH1, MTCH2, MTO1, MUC7, MUCL1, MYADM, MYDGF, MYH11, MYO5A, MYO5B, NACA, NADK2, NARS1, NAXD, NCAM1, NCAM2, NCAN, NCCRP1, NCEH1, NCKAP1, NDUFA10, NDUFA11, NDUFA12, NDUFA13, NDUFA3, NDUFA6, NDUFA9, NDUFAF3, NDUFB10, NDUFB11, NDUFB3, NDUFB4, NDUFS1, NDUFS4, NDUFS6, NDUFS7, NDUFV1, NECAP1, NEFH, NEFL, NEFM, NEGR1, NFASC, NIPSNAP1, NIPSNAP3A, NIPSNAP3B, NME1, NNT, NOL6, NONO, NPC2, NPEPPS, NPM1, NPTN, NPTX1, NQO1, NRCAM, NRGN, NSF, NTM, NUDC, NUDT5, NUTF2, OBSCN, OGDH, OGDHL, OLA1, OXCT1, PA2G4, PABPC1, PADI2, PAFAH1B1, PAFAH1B2, PAFAH1B3, PALM, PARK7, PC, PCBP1, PCBP2, PCCA, PCCB, PCMT1, PCYT2, PDE1C, PDHA1, PDHB, PDHX, PDXK, PEBP1, PEX12, PFKL, PFKM, PFKP, PFN1, PFN2, PGAM1, PGD, PGK1, PGM1, PGM2, PGM2L1, PHB1, PHB2, PHETA1, PHPT1, PHYHD1, PHYHIP, PHYHIPL, PIGR, PIP, PIP4K2A, PITHD1, PITPNA, PKM, PKP1, PLCB1, PLCD1, PLD3, PLEC, PLEKHB1, PLLP, PLP1, PLPP3, PNP, PNPO, POF1B, POTEE, PPA1, PPIA, PPIB, PPME1, PPP1CA, PPP2CB, PPP2R2A, PPP3CB, PRDX1, PRDX2, PRDX3, PRDX5, PRDX6, PREPL, PRH1, PRKACA, PRKACB, PRKAR2B, PRKCA, PRKCB, PRKCG, PRKCSH, PRNP, PRR27, PRSS1, PRSS3, PRXL2A, PSAP, PSAT1, PSD3, PSMA1, PSMA2, PSMA3, PSMA4, PSMA6, PSMA8, PSMB1, PSMB3, PSMB4, PSMB5, PSMB8, PTGES3, PTGR1, PTN, PTPRZ1, PURA, PYGB, PYGM, QDPR, RAB10, RAB11B, RAB11FIP5, RAB12, RAB14, RAB18, RAB1A, RAB1B, RAB21, RAB2A, RAB35, RAB3A, RAB3C, RAB4A, RAB5A, RAB5B, RAB5C, RAB6A, RAB6B, RAB6D, RAB7A, RAB8B, RABL6, RAC1, RACK1, RALA, RALB, RALY, RAN, RAP1A, RAP1B, RAP2A, RAP2B, RBM14, RBMXL3, RHEB, RHOA, RIC8A, RNF168, RNH1, RPL10A, RPL11, RPL12, RPL13, RPL13A, RPL14, RPL15, RPL17, RPL18, RPL18A, RPL21, RPL22, RPL23, RPL23A, RPL24, RPL26, RPL27, RPL27A, RPL28, RPL3, RPL31, RPL32, RPL34, RPL35, RPL35A, RPL36AL, RPL37A, RPL38, RPL39, RPL4, RPL5, RPL6, RPL7, RPL7A, RPL8, RPL9, RPN1, RPS11, RPS13, RPS14, RPS15A, RPS16, RPS2, RPS20, RPS24, RPS26, RPS28, RPS3, RPS3A, RPS4X, RPS6, RPS7, RPS8, RPS9, RRAS, RTCA, RTCB, RTN3, S100A1, S100A14, S100A16, S100A7, S100A8, S100A9, SACM1L, SAMM50, SARS1, SARS2, SBSN, SCAMP5, SCCPDH, SCGB1D2, SCRN1, SDHA, SDR39U1, SELENBP1, SEPTIN11, SEPTIN2, SEPTIN3, SEPTIN4, SEPTIN5, SEPTIN6, SEPTIN7, SEPTIN8, SEPTIN9, SERPINA1, SERPINB12, SERPINB3, SERPINB6, SF3A2, SFPQ, SH3BGRL2, SHANK3, SIRPA, SIRT2, SIRT5, SLC12A5, SLC14A1, SLC17A7, SLC1A2, SLC1A3, SLC1A4, SLC25A11, SLC25A12, SLC25A20, SLC25A22, SLC25A3, SLC25A4, SLC25A5, SLC25A6, SLC2A1, SLC2A14, SLC3A2, SLC4A4, SLC6A1, SLC8A2, SLURP1, SMR3B, SNRNP70, SNRPD1, SNRPD2, SNRPD3, SNTA1, SNX3, SOD1, SOD2, SORT1, SPRR1B, SPRR2E, SPRR2G, SPRYD4, SPTAN1, SPTBN1, SRSF1, SRSF3, SRSF8, SSBP1, STATH, STRAP, STX1B, STXBP1, SUB1, SUCLA2, SUCLG1, SURF4, SV2A, SV2B, SYN1, SYN2, SYN3, SYNGR3, SYNJ1, SYP, SYT1, SYT7, TADA2B, TALDO1, TBCB, TCP1, TECR, TF, TGM1, TGM3, THY1, TIMM21, TINAGL1, TIPRL, TKT, TLR7, TMED10, TMED9, TMEM205, TMEM33, TNR, TOLLIP, TOMM40, TOMM40L, TPI1, TPM3, TPP1, TPPP, TPRG1L, TRA2A, TRA2B, TRAP1, TRIM2, TRIM45, TUBA1A, TUBA4A, TUBA8, TUBAL3, TUBB, TUBB2A, TUBB3, TUBB4A, TUBB4B, TUFM, TWF2, TXN, U2AF2, UBE2D3, UBE2N, UBE2V1, UCHL1, UGP2, UQCR10, UQCRC1, UQCRC2, UQCRFS1, UQCRQ, URB1, USP7, VAMP2, VAPA, VAT1, VCAN, VCP, VDAC1, VDAC2, VDAC3, VIM, VNN1, VPS26A, VPS26B, VPS29, WARS1, WDR1, WDR13, WDR37, WDR87, XPNPEP3, XRCC6, YES1, YKT6, YWHAE, YWHAG, YWHAH, YWHAZ, ZFYVE21

Column: 41467_2026_78418_MOESM3_ESM.xlsx-AD-1_pS65-Ub_Protein-Gene_Symbol
Genes (291): ACIN1, ACO2, ACOT7, ACTB, ACTG2, ACYP2, ADD2, ADD3, AKR1B1, ALB, ALDH6A1, ALDOA, ALDOC, ANK2, AP2M1, APP, AQP4, ARGLU1, ARHGDIA, ARHGEF6, ARL8B, ARPC3, ATP1A1, ATP1A2, ATP1B1, ATP1B2, ATP2B1, ATP5F1A, ATP5F1C, ATP5ME, ATP6V0A1, ATP6V1B2, ATP6V1G2, BASP1, BCLAF1, CA1, CA2, CACYBP, CAMK2A, CAMK2B, CAMK2D, CAMK2G, CAPZA1, CAPZB, CBR1, CD47, CDK1, CFL1, CISD1, CKB, CNP, CNRIP1, CNTN1, CORO2B, COX5B, COXFA4, CP, CRMP1, CRYAB, CRYM, CRYZ, CTSD, CYCS, DCD, DLD, DNAJA3, DPYSL2, DPYSL3, DSP, EEF1A1, EIF4A2, ENO1, ENO2, EPB41L3, EPDR1, EZR, FAM237A, FAU, FLG2, FOCAD, FSCN1, FTH1, FTL, GAPDH, GFAP, GIMAP8, GLIPR2, GLUD1, GLUL, GNAO1, GNB1, GNB2, GOT1, H1-0, H1-10, H1-2, H1-4, H2AC18, H2AC4, H2AX, H2BC17, H2BC5, H3-3A, H3-7, H4C1, HADHB, HAPLN2, HBA1, HINT1, HK1, HNRNPA1, HNRNPA2B1, HNRNPA3, HNRNPC, HNRNPD, HNRNPK, HNRNPL, HNRNPR, HNRNPU, HNRNPUL2, HRNR, HSP90AB1, HSPA1B, HSPA8, HSPB1, IDH2, IFIT1, INA, IRS1, KRT1, KRT10, KRT14, KRT16, KRT2, KRT5, KRT6A, KRT6B, KRT9, LDHA, LDHB, LRPPRC, MACROH2A1, MACROH2A2, MAP1A, MAP1B, MAPT, MATN2, MBP, MCCC1, MDH1, MDH2, MRPS28, MT-CO2, NEFH, NEFL, NEFM, NRCAM, NSF, OBSCN, OXCT1, PABPC1, PARK7, PBRM1, PC, PCBP2, PCCA, PCCB, PEBP1, PFN2, PGAM1, PGK1, PHB2, PIP, PITHD1, PKM, PLP1, PPIA, PRDX1, PRDX2, PRDX3, PRDX6, PRPF40A, PRSS1, PRSS3, PURA, RAB10, RAB3A, RAB5C, RAB6B, RAB7A, RAD21, RALA, RAN, RAP1B, RBM25, RBM39, RBMX, RBMXL1, RNPS1, RPL12, RPL13, RPL13A, RPL14, RPL18, RPL21, RPL22, RPL23A, RPL24, RPL26, RPL27, RPL27A, RPL29, RPL3, RPL31, RPL35, RPL39, RPL6, RPL7A, RPL8, RPS11, RPS15, RPS23, RPS24, RPS26, RPS6, RPS7, RPS8, SAFB, SALL3, SAP18, SELENBP1, SEPTIN11, SEPTIN2, SEPTIN3, SEPTIN5, SEPTIN6, SEPTIN7, SEPTIN9, SFPQ, SH3PXD2B, SLC1A3, SLC25A11, SLC25A3, SLC25A6, SNRNP70, SNRPD1, SNRPD3, SPTBN1, SRSF1, SRSF10, SRSF2, SRSF3, SRSF4, SRSF6, SRSF7, SRSF9, SSBP1, STX1B, STXBP1, SUCLA2, SUCLG1, SYN1, SYN2, SYNCRIP, SYP, TALDO1, THAP5, THY1, TOLLIP, TPM3, TRA2A, TRA2B, TTR, TUBA1A, TUBA4A, TUBB, TUBB2A, TUBB3, TUBB4A, TUBB4B, TUBB6, TUFM, UCHL1, UQCRC2, UVSSA, VDAC1, VDAC2, VDAC3, VIM, YWHAG, YWHAZ

Column: 41467_2026_78418_MOESM3_ESM.xlsx-AD-1_pS65-Ub_Peptide-Gene_Symbol
Genes (477): ABLIM3, ACACA, ACIN1, ACO2, ACOT13, ACOT7, ACTB, ACTG2, ACYP2, ADCY8, ADD1, ADD2, ADD3, AHCY, AKR1B1, ALB, ALDH2, ALDH5A1, ALDH6A1, ALDH9A1, ALDOA, ALDOC, ALYREF, ANK2, AP1B1, AP2A1, AP2M1, APP, AQP4, ARF3, ARGLU1, ARHGDIA, ARHGEF6, ARL8B, ARPC3, ATP1A1, ATP1A2, ATP1A3, ATP1B1, ATP1B2, ATP2B1, ATP5F1A, ATP5F1B, ATP5F1C, ATP5F1E, ATP5MC3, ATP5ME, ATP6V0A1, ATP6V1B2, ATP6V1G2, BASP1, BCAN, BCLAF1, BSN, BTF3, CA1, CA2, CACYBP, CADM2, CAMK2A, CAMK2B, CAMK2D, CAMK2G, CAP1, CAP2, CAPZA1, CAPZA2, CAPZB, CBR1, CCDC177, CD47, CDC42, CDK1, CFL1, CFL2, CHEK1, CISD1, CKB, CKMT1A, CLCC1, CLDN11, CNP, CNRIP1, CNTN1, CORO2B, COTL1, COX5B, COX7A2, COX7B, COXFA4, CP, CRMP1, CRYAB, CRYM, CRYZ, CSRP1, CSTB, CTSB, CTSD, CYB5R3, CYCS, DCD, DCLK1, DDX17, DIRAS2, DLD, DNAH6, DNAJA3, DNAJB2, DNM1, DNMT3B, DPYSL2, DPYSL3, DPYSL5, DSC1, DSG1, DSP, DSTN, EEF1A1, EEF2, EIF4A2, ENO1, ENO2, EPB41L1, EPB41L2, EPB41L3, EPDR1, ESD, EVI5L, EZR, FABP5, FAM237A, FARP1, FAU, FBL, FLG2, FN3K, FOCAD, FSCN1, FTH1, FTL, GAPDH, GDA, GDI1, GDI2, GFAP, GIMAP8, GLIPR2, GLMN, GLS, GLUD1, GLUL, GNAO1, GNB1, GNB2, GOT1, GOT2, GTF2IRD2B, H1-0, H1-10, H1-2, H1-4, H1-5, H2AC18, H2AC4, H2AX, H2BC17, H2BC5, H3-3A, H3-7, H4C1, HADHB, HAGH, HAPLN2, HBA1, HEPACAM, HIGD1A, HINT1, HK1, HMGB1, HNRNPA0, HNRNPA1, HNRNPA2B1, HNRNPA3, HNRNPC, HNRNPD, HNRNPH1, HNRNPK, HNRNPL, HNRNPR, HNRNPU, HNRNPUL2, HP, HP1BP3, HRNR, HSP90AB1, HSPA12A, HSPA1B, HSPA8, HSPB1, HTATSF1, IDH2, IFIT1, IGSF8, ILF3, INA, IRS1, JUP, KCTD16, KPRP, KRAS, KRT1, KRT10, KRT14, KRT16, KRT2, KRT5, KRT6A, KRT6B, KRT73, KRT9, LDHA, LDHB, LMNA, LRPPRC, LUC7L2, LYZ, MACROH2A1, MACROH2A2, MAOB, MAP1A, MAP1B, MAP2, MAPT, MATN2, MBP, MCCC1, MDH1, MDH2, MLC1, MLF2, MOG, MRPS28, MT-CO2, MUC16, MYH10, NCAM1, NCAN, NDUFA13, NDUFB10, NDUFS4, NEFH, NEFL, NEFM, NFASC, NNT, NONO, NRCAM, NSF, OBSCN, OXCT1, OXNAD1, PABPC1, PAFAH1B1, PARK7, PBRM1, PC, PCBP2, PCCA, PCCB, PCYT2, PDHA1, PDHB, PDXK, PEBP1, PFKM, PFN2, PGAM1, PGK1, PHB2, PIP, PITHD1, PKM, PLCB1, PLEC, PLP1, PPIA, PRDX1, PRDX2, PRDX3, PRDX5, PRDX6, PRKCA, PRNP, PRP4K, PRPF40A, PRSS1, PRSS3, PSD3, PTK2B, PURA, PYGB, QDPR, RAB10, RAB14, RAB1B, RAB21, RAB2A, RAB3A, RAB5B, RAB5C, RAB6A, RAB6B, RAB6D, RAB7A, RAB8B, RAC2, RAD21, RALA, RALY, RAN, RAP1B, RBM25, RBM39, RBMX, RBMXL1, RNPS1, RPL12, RPL13, RPL13A, RPL14, RPL15, RPL17, RPL18, RPL21, RPL22, RPL23A, RPL24, RPL26, RPL27, RPL27A, RPL28, RPL29, RPL3, RPL31, RPL32, RPL35, RPL35A, RPL37, RPL38, RPL39, RPL4, RPL5, RPL6, RPL7, RPL7A, RPL8, RPS11, RPS14, RPS15, RPS20, RPS23, RPS24, RPS26, RPS3, RPS4X, RPS6, RPS7, RPS8, RSRC2, S100A8, S100A9, S100B, SAFB, SAFB2, SALL3, SAP18, SCRN1, SDHA, SELENBP1, SEPTIN11, SEPTIN2, SEPTIN3, SEPTIN5, SEPTIN6, SEPTIN7, SEPTIN8, SEPTIN9, SFPQ, SH3PXD2B, SIRPA, SLC12A5, SLC1A2, SLC1A3, SLC25A11, SLC25A12, SLC25A3, SLC25A5, SLC25A6, SLTM, SNAP25, SNRNP70, SNRPB, SNRPD1, SNRPD3, SNTA1, SOD1, SPTAN1, SPTBN1, SQSTM1, SRRM1, SRSF1, SRSF10, SRSF2, SRSF3, SRSF4, SRSF5, SRSF6, SRSF7, SRSF9, SSBP1, STX1B, STXBP1, SUB1, SUCLA2, SUCLG1, SV2A, SYN1, SYN2, SYNCRIP, SYNJ1, SYP, SYT1, TALDO1, TAOK1, THAP5, THRAP3, THY1, TKT, TMSB4X, TOLLIP, TPI1, TPM3, TPP1, TPPP, TRA2A, TRA2B, TTR, TUBA1A, TUBA4A, TUBB, TUBB2A, TUBB3, TUBB4A, TUBB4B, TUBB6, TUFM, U2AF2, UBE2V1, UBR5, UCHL1, UGP2, UQCRC1, UQCRC2, UVSSA, VCAN, VDAC1, VDAC2, VDAC3, VIM, WDR1, WDR37, YBX1, YWHAE, YWHAG, YWHAZ, ZC3H13

Column: 41467_2026_78418_MOESM3_ESM.xlsx-AD-2_IgG_Protein-Gene_Symbol
Genes (316): ACACA, ACO2, ACOT13, ACOT7, ACTB, ACTC1, ACTG1, ACTR1B, ADD2, ADD3, AK1, AKR1B1, ALB, ALDH1A1, ALDH2, ALDH6A1, ALDH9A1, ALDOA, ALDOC, ANK3, ANXA2, ANXA7, APOD, APP, AQP4, ARF3, ARG1, ARHGDIA, ARL6IP5, ARPC1A, ARPC3, ATP1A1, ATP1A2, ATP1A3, ATP1B1, ATP1B2, ATP2B1, ATP5F1A, ATP5F1C, ATP5ME, ATP5MF, ATP6V1B2, AZGP1, BLMH, BPIFB1, BPIFB2, BTBD7, C1QTNF5, C3, C4A, CA1, CA2, CACYBP, CALML5, CAMK2A, CAP1, CAPZA2, CAPZB, CASP14, CBR1, CD47, CDC42, CFL1, CKB, CLDN11, CLU, CNP, CNRIP1, CNTN1, CP, CRMP1, CRYAB, CRYM, CRYZ, CSRP1, CST3, CSTA, CSTB, CTSD, CYB5R3, CYCS, DCD, DEFA1, DLD, DMBT1, DPYSL2, DPYSL5, DSP, DSTN, EEF1A1, EFCAB6, EIF4A2, ELANE, ENO1, EPB41L2, EPB41L3, EPDR1, ESD, FABP5, FAM237A, FAU, FGG, FHL1, FLG2, FOCAD, FSCN1, FTH1, GAPDH, GDA, GDI1, GFAP, GLUD1, GLUL, GNAO1, GNAZ, GNB1, GNB2, GOT1, GPI, GPM6B, GSN, H1-0, H1-4, H2AC18, H2AC4, H2AX, H2BC11, H2BC12, H3-7, H3C1, H4C1, HADH, HAGH, HAPLN2, HBA1, HBB, HEPACAM, HNRNPA1, HNRNPA2B1, HNRNPU, HP, HRNR, HSP90AA1, HSP90AB1, HSPA8, HSPB1, IGLL5, IGSF8, INA, JCHAIN, JUP, KIF20B, KPLCE, KPRP, KRAS, KRT1, KRT10, KRT14, KRT16, KRT17, KRT2, KRT5, KRT6B, KRT6C, KRT77, KRT78, KRT9, LCN1, LCN2, LDHA, LDHB, LGALS1, LORICRIN, LTF, LYZ, MACROH2A1, MAOB, MAP6, MAPT, MBP, MCCC1, MDH1, MDH2, MIF, MLC1, MOBP, MOG, MPO, MSN, MT-CO2, MUC5B, NEFH, NEFL, NEFM, NFASC, NLGN4Y, NQO1, NSF, ORM2, OXCT1, PARK7, PC, PCCA, PCCB, PCYT2, PDHA1, PDXK, PEBP1, PFKM, PFN1, PGAM1, PGK1, PHB2, PIGR, PIP, PITHD1, PKM, PLEC, PLP1, PPIA, PRDX1, PRDX2, PRDX3, PRDX6, PRR4, PRSS1, PRSS3, PRTN3, PURA, PYGB, QDPR, RAB10, RAB14, RAB3A, RAB5B, RAB5C, RAB6A, RAB6B, RAB7A, RALA, RAN, RAP1B, RPL14, RPL23A, RPL24, RPL26, RPL27, RPL31, RPL35, RPL7A, RPS11, RPS24, RPS7, RTCB, S100A7, S100A8, S100A9, SCGB1D2, SELENBP1, SEPTIN11, SEPTIN2, SEPTIN3, SEPTIN5, SEPTIN7, SEPTIN8, SERPINA1, SERPINA3, SERPINB3, SFPQ, SIRPA, SLC1A2, SLC1A3, SLC25A11, SLC25A12, SLC25A3, SLC25A5, SLC25A6, SLPI, SNTA1, SSBP1, STATH, STXBP1, SUCLA2, SYN1, SYN2, SYP, TADA2B, TALDO1, TCN1, TF, TFAP2D, TGM3, THY1, TKT, TNR, TUBA1A, TUBA4A, TUBB, TUBB2A, TUBB3, TUBB4A, TUBB4B, TUBB6, TUFM, UCHL1, UQCRC2, UQCRFS1, VCAN, VDAC1, VDAC2, VDAC3, VIM, WDR1, YWHAE, YWHAG, ZG16B

Column: 41467_2026_78418_MOESM3_ESM.xlsx-AD-2_IgG_Peptide-Gene_Symbol
Genes (517): A1BG, ACAA2, ACACA, ACO2, ACOT13, ACOT7, ACTB, ACTC1, ACTG1, ACTG2, ACTR1B, ACYP2, ADD2, ADD3, AHCY, AHCYL2, AK1, AKR1B1, AKR1C3, ALB, ALDH1A1, ALDH1L1, ALDH2, ALDH6A1, ALDH7A1, ALDH9A1, ALDOA, ALDOC, ANK3, ANXA1, ANXA2, ANXA7, AP2A1, AP2M1, APCS, APOD, APP, AQP4, ARF3, ARG1, ARHGDIA, ARL6IP5, ARL8B, ARPC1A, ARPC2, ARPC3, ASRGL1, ATP1A1, ATP1A2, ATP1A3, ATP1B1, ATP1B2, ATP2B1, ATP2B2, ATP2B4, ATP5F1A, ATP5F1B, ATP5F1C, ATP5ME, ATP5MF, ATP5MG, ATP6V0A1, ATP6V1B2, ATP6V1G2, AZGP1, B2M, BCAN, BCAP31, BDH2, BLMH, BLVRB, BPIFA1, BPIFB1, BPIFB2, BTBD7, C1QTNF5, C3, C4A, C6orf58, CA1, CA2, CACYBP, CALML5, CAMK2A, CAMK2G, CAP1, CAPZA1, CAPZA2, CAPZB, CASP14, CAT, CBR1, CD47, CDC42, CDSN, CFL1, CHDH, CHTOP, CKB, CLDN11, CLTC, CLU, CNP, CNRIP1, CNTN1, COL25A1, COL4A1, COTL1, COX5B, COX7A2, COX7B, COXFA4, CP, CREG1, CRISP3, CRMP1, CRYAB, CRYM, CRYZ, CSRP1, CST3, CSTA, CSTB, CTSD, CTSG, CYB5R3, CYCS, DCD, DCLK1, DDAH1, DEFA1, DLAT, DLD, DLG4, DMBT1, DNAJB6, DNM1, DOCK7, DPYSL2, DPYSL3, DPYSL4, DPYSL5, DSC1, DSG1, DSP, DSTN, EEF1A1, EEF1A2, EFCAB6, EIF4A2, ELANE, ENO1, ENO2, EPB41L1, EPB41L2, EPB41L3, EPDR1, ESD, EZR, FABP5, FAH, FAM193A, FAM237A, FAU, FGA, FGB, FGG, FHL1, FLG, FLG2, FN3KRP, FOCAD, FSCN1, FTH1, FTL, GAPDH, GDA, GDI1, GFAP, GJA1, GLUD1, GLUL, GNAO1, GNAZ, GNB1, GNB2, GOT1, GOT2, GPI, GPM6B, GSN, GSTP1, H1-0, H1-10, H1-2, H1-4, H2AC18, H2AC4, H2AX, H2BC11, H2BC12, H3-7, H3C1, H4C1, HADH, HADHA, HADHB, HAGH, HAPLN2, HBA1, HBB, HEPACAM, HINT1, HK1, HNRNPA0, HNRNPA1, HNRNPA2B1, HNRNPC, HNRNPD, HNRNPH1, HNRNPR, HNRNPU, HP, HPX, HRNR, HSP90AA1, HSP90AB1, HSPA12A, HSPA1B, HSPA2, HSPA8, HSPB1, HTRA1, IDH2, IDH3G, IGLL5, IGSF8, INA, ITLN2, JCHAIN, JUP, KCTD12, KIF20B, KPLCE, KPRP, KRAS, KRT1, KRT10, KRT14, KRT16, KRT17, KRT2, KRT5, KRT6B, KRT6C, KRT75, KRT77, KRT78, KRT9, LCN1, LCN2, LDHA, LDHB, LGALS1, LGALS3BP, LORICRIN, LRG1, LTF, LYZ, MACROH2A1, MAOB, MAP1A, MAP1B, MAP6, MAPT, MARCKS, MAT2A, MBP, MCCC1, MDH1, MDH2, MIF, MLC1, MLF2, MMP9, MOBP, MOG, MPO, MSN, MT-CO2, MUC5B, MYDGF, MYO5A, NADK2, NAXD, NCAM1, NDUFA10, NDUFA9, NDUFS7, NDUFV1, NEFH, NEFL, NEFM, NFASC, NLGN4Y, NME1, NNT, NONO, NPTN, NQO1, NRCAM, NSF, ORM1, ORM2, OXCT1, PADI2, PAFAH1B1, PAM, PARK7, PC, PCBP1, PCCA, PCCB, PCYT2, PDHA1, PDHB, PDXK, PEBP1, PFKL, PFKM, PFN1, PGAM1, PGD, PGK1, PHB2, PIGR, PIP, PITHD1, PKM, PLCD1, PLEC, PLP1, PPIA, PPIB, PRDX1, PRDX2, PRDX3, PRDX5, PRDX6, PRNP, PRPH, PRR4, PRSS1, PRSS3, PRTN3, PSAT1, PSD3, PSMA6, PURA, PYGB, PYGM, QDPR, RAB10, RAB11B, RAB14, RAB18, RAB2B, RAB35, RAB3A, RAB3C, RAB5A, RAB5B, RAB5C, RAB6A, RAB6B, RAB7A, RAC2, RALA, RAN, RAP1B, RBM14, RHOC, RPL11, RPL12, RPL13, RPL14, RPL15, RPL18, RPL21, RPL22, RPL23, RPL23A, RPL24, RPL26, RPL27, RPL27A, RPL28, RPL3, RPL31, RPL32, RPL35, RPL35A, RPL38, RPL4, RPL7, RPL7A, RPL8, RPS11, RPS14, RPS15A, RPS20, RPS24, RPS3, RPS7, RPS8, RTCB, S100A7, S100A8, S100A9, SCGB1D2, SCGB2A2, SCRN1, SDHA, SELENBP1, SEPTIN11, SEPTIN2, SEPTIN3, SEPTIN4, SEPTIN5, SEPTIN6, SEPTIN7, SEPTIN8, SEPTIN9, SERPINA1, SERPINA3, SERPINB1, SERPINB3, SF3A2, SFPQ, SHROOM3, SIRPA, SIRT2, SLC17A7, SLC1A2, SLC1A3, SLC25A11, SLC25A12, SLC25A3, SLC25A4, SLC25A5, SLC25A6, SLC2A1, SLC6A1, SLPI, SNRPD3, SNTA1, SNX25, SOD1, SOD3, SPTBN1, SRP9, SRSF3, SSBP1, STATH, STXBP1, SUCLA2, SUPT5H, SV2A, SYN1, SYN2, SYP, SYT1, TADA2B, TALDO1, TCN1, TCP1, TF, TFAP2D, TGM3, THY1, TINAGL1, TKT, TNC, TNR, TPI1, TPP1, TPPP, TSGA10, TTC39C, TTN, TTR, TUBA1A, TUBA4A, TUBB, TUBB2A, TUBB3, TUBB4A, TUBB4B, TUBB6, TUFM, UCHL1, UGP2, UQCRC2, UQCRFS1, USP35, VCAN, VDAC1, VDAC2, VDAC3, VIM, VPS29, VTN, WDR1, YWHAE, YWHAG, YWHAZ, ZG16B
